Source: Rummagene, which extracts columns of genes from supplementary tables. Genes are given as human symbols even where the study used another organism, and not in the table's order.

Genes (27): CLPTM1L EGFR EXOC3 FAM220A FBXO42 GLI3 GNA12 HERPUD2 HUS1 KLHL7 MCPH1 MRM2 NUDCD3 PBXIP1 POLD2 POLM RNF216 TP53 TWIST1 UBE2D4 URGCP USP42 VOPP1 WIPI2 YKT6 ZDHHC4 ZNF12
Column: oncotarget-10-6913.nxml--Gene
Caption: expression alterations in at least 50% of EGFR tyrosine kinase activated cases were identified (**Table 7**)  Expression alterations in EGFR activated cases and their relationship to proliferationEGFRYKT6MCPH1UBE2D4TP53WIPI2NUDCD3PBXIP1KLHL7MRM2HERPUD2RNF216FBXO42FAM220AURGCPZNF12USP42EXOC3C7ORF26VOPP1ZDHHC4CLPTM1LGLI3GNA12HUS1POLD2POLMTWIST1

Paper: PMC6916753
